Paper: PMC12505625
Source: Rummagene, which extracts columns of genes from supplementary tables. Genes are given as human symbols even where the study used another organism, and not in the table's order.

Column: 12920_2025_Article_2211.nxml-Table_2-Node
Genes (10): ARHGAP1, CAV1, CDKN2A, CFL2, PTPN12, RHOA, RHOG, VANGL1, VASP, WASF2
